Source: Rummagene, which extracts columns of genes from supplementary tables. Genes are given as human symbols even where the study used another organism, and not in the table's order.

Genes (2021): AASS, ABCC1, ABCC3, ABCC4, ABHD16A, ABHD17C, ABHD2, ABHD3, ABHD4, ABLIM1, ABRACL, ABTB1, ABTB3, ACAA1, ACADL, ACADS, ACADVL, ACAT1, ACCS, ACOT8, ACOX1, ACOX3, ACP1, ACP6, ACSF2, ACSL1, ACSL3, ACSL4, ACSS3, ACTR3, ACVR1, ACYP2, ADA, ADAM10, ADAM12, ADAM17, ADAM19, ADAM9, ADAMTS6, ADAMTS7, ADAMTS9, ADARB1, ADCY3, ADD3, ADGRA2, ADGRA3, ADGRB1, ADGRF1, ADGRF4, ADGRL2, ADGRV1, ADH5, ADM, ADPRM, AFAP1, AFF1, AGAP1, AGBL5, AGO4, AGPAT3, AGPAT5, AGR2, AHDC1, AHR, AIDA, AIG1, AJUBA, AKAP6, AKIRIN1, AKR1C2, AKR1C3, ALOX5AP, ALPK1, AMDHD1, AMPD1, AMPH, AMZ1, ANAPC4, ANKH, ANKMY2, ANKRA2, ANKRD1, ANKRD10, ANKRD22, ANKRD29, ANKRD44, ANKRD49, ANKS6, ANKZF1, ANTXR2, ANXA1, ANXA2, ANXA3, AOC2, AP2B1, AP4S1, APBB2, APH1A, APLP2, APOLD1, ARAP2, AREG, ARF4, ARFGAP1, ARFGAP3, ARFGEF3, ARHGAP26, ARHGAP31, ARHGAP42, ARHGAP44, ARHGAP5, ARHGDIB, ARHGEF10, ARHGEF25, ARHGEF40, ARID3B, ARID4B, ARID5B, ARK2N, ARL14EP, ARNT2, ARV1, ASAH1, ASAP2, ASCL5, ASH2L, ASIC1, ASNS, ASPHD2, ASPNAT, ASRGL1, ATF1, ATF3, ATF4, ATL2, ATOSA, ATOSB, ATP1A1, ATP1B1, ATP2C2, ATP6V1B1, ATP6V1B2, ATP6V1C2, ATP6V1E2, ATP8A1, ATP8B1, ATP8B4, ATP9A, AUTS2, AXIN2, AZIN2, B3GALNT2, B3GNT2, B4GALNT3, B4GALT4, B4GALT5, BACE2, BACH1, BACH2, BAG2, BAG4, BAIAP2L1, BATF3, BAZ1A, BAZ2B, BBX, BCAM, BCAN, BCAR1, BCAR3, BCAS1, BCAS2, BCL11A, BCL9, BCR, BDH2, BDKRB1, BDKRB2, BEGAIN, BEND6, BID, BIK, BIN1, BIN3, BIRC2, BIRC6, BIRC7, BLOC1S4, BMAL2, BMF, BMP1, BMP7, BMPR1B, BNIP3L, BOC, BRCC3, BRF2, BRWD1, BSDC1, BTBD1, BTBD3, BTC, BTN2A2, BTNL9, BZW1, C12orf42, C12orf57, C17orf58, C18orf21, C1GALT1, C1RL, C1orf116, C2orf15, C4orf33, C8orf58, C9orf72, C9orf85, CA11, CA13, CACNA1H, CACNB4, CACNG6, CADM4, CADPS2, CALCOCO1, CALM2, CAMK2D, CAMK2N2, CAMKK1, CAMKMT, CAP1, CAPN13, CAPN5, CAPN9, CAPRIN2, CARD14, CASD1, CASP4, CASP8, CAT, CAV2, CBFB, CBR3, CBS, CCAR2, CCDC122, CCDC125, CCDC146, CCDC149, CCDC170, CCDC186, CCDC25, CCDC39, CCDC40, CCDC47, CCDC63, CCDC82, CCDC91, CCNA1, CCNB1IP1, CCNC, CCNG2, CCNI, CCNJL, CCNL2, CCNO, CCNT2, CCNYL1, CCSER1, CCT2, CCT3, CCT6A, CD109, CD163L1, CD276, CD58, CD63, CD9, CDC14B, CDC42EP3, CDC50A, CDIP1, CDK14, CDK17, CDK18, CDK6, CDKN1A, CDS2, CEACAM5, CEACAM6, CEBPB, CEBPZOS, CECR2, CEP126, CEP15, CEP162, CEP170, CEP20, CEP295, CEP70, CERS2, CERS4, CETN3, CFAP68, CFL2, CGN, CGNL1, CHAC1, CHCHD2, CHCHD6, CHFR, CHIC2, CHMP1B, CHPF, CHPF2, CHST10, CHST11, CHST8, CHSY3, CIB1, CIRSR, CITED1, CKAP4, CLCF1, CLCN4, CLDND1, CLEC2D, CLGN, CLIC1, CLIC4, CLIP2, CLN5, CLN8, CLSTN3, CLYBL, CMC1, CMTM6, CMTM7, CMTM8, CMTR2, CNFN, CNGA1, CNIH3, CNIH4, CNKSR3, CNOT2, CNOT8, CNTLN, COA5, COCH, COG3, COG6, COL11A2, COL18A1, COL1A1, COL28A1, COL3A1, COLQ, COMMD5, COMMD6, COMMD8, COPB1, COPB2, COPG1, CORO1C, CORO2A, COX4I1, COX5B, COX7A2, COX7A2L, COX7C, CP, CPE, CPEB4, CPNE2, CPNE4, CPOX, CPSF3, CRABP1, CRACR2A, CREB3L2, CREBL2, CRELD1, CRIPT, CRISPLD1, CRLS1, CRYL1, CRYZL1, CSGALNACT1, CSRNP1, CSRP2, CSTPP1, CTF1, CTHRC1, CTNNB1, CTNNBIP1, CTSB, CTSH, CTSO, CUEDC1, CUTA, CXADR, CXCL17, CXCL8, CXXC4, CYB5R1, CYBRD1, CYFIP1, CYFIP2, CYP1B1, CYP2U1, CYP39A1, CYRIA, CYTH3, DAB2, DACH2, DAGLA, DBN1, DCAF7, DCBLD1, DCDC2, DCP1B, DCTN6, DCUN1D1, DDAH1, DDHD2, DDX1, DDX19B, DDX27, DDX47, DECR1, DEDD2, DEF6, DEF8, DEFB1, DENND2C, DENND5B, DERA, DGKA, DHDDS, DHRS1, DHRS11, DHRS7B, DHX15, DIAPH3, DIP2A, DIP2B, DLL1, DLL4, DLX1, DLX2, DMBX1, DMTN, DNAAF11, DNAJA1, DNAJB2, DNAJC10, DNAJC18, DNAJC22, DNM3, DNMT3A, DNTTIP1, DOCK3, DOCK4, DOCK5, DOK7, DORIP1, DPH5, DPM1, DPY19L1, DPY19L3, DRAM1, DRAM2, DRC2, DSE, DTD2, DTNB, DTX4, DUSP1, DUSP22, DUSP4, DUSP6, DYNC1LI1, DYNC2LI1, E2F6, EAPP, EBF4, EBPL, ECHDC1, ECI1, EDARADD, EDN1, EEF1B2, EFNA1, EFNA3, EFNB3, EFR3B, EGFR, EGLN3, EGR1, EHF, EIF2B4, EIF3E, EIF3L, EIF3M, EIF4EBP1, ELAC1, ELAPOR1, ELF1, ELF5, ELK3, ELL2, ELMOD2, ELOVL4, ELOVL6, ELP3, EMID1, EML4, EML6, EMP1, ENDOD1, ENPP1, ENPP5, ENTPD3, ENTPD4, EPAS1, EPB41L2, EPCAM, EPHA1, EPHB2, EPHB6, EPHX1, EPN2, ERBB3, ERC1, EREG, ERG, ERGIC1, ERGIC2, ERICH1, ERICH2, ERLEC1, ERN1, ERO1B, ERP27, ERP44, ESRP1, ETAA1, ETFA, ETFB, ETHE1, ETNK1, ETS2, ETV4, ETV6, EVA1B, EVI5L, EVL, EXO5, EXOC6B, EXPH5, EXTL2, EXTL3, F13A1, F2R, F2RL1, F3, F5, F8, FAAH2, FAH, FAM107B, FAM110C, FAM114A1, FAM135A, FAM13A, FAM167A, FAM171A1, FAM177A1, FAM219B, FAM222B, FAM229B, FAM43A, FAM89A, FAM8A1, FANCM, FANK1, FARP1, FAXDC2, FBLIM1, FBXL2, FBXL7, FBXO11, FBXO16, FBXO2, FBXO25, FBXO28, FBXO3, FBXO32, FBXO33, FBXO38, FBXO44, FBXO48, FBXW7, FCGR1A, FCGR2B, FCHSD1, FDX1, FERRY3, FEZ2, FEZF1, FGD6, FGF12, FGFR1, FGFR3, FHIP2B, FHIT, FIG4, FKBP3, FLT4, FLVCR2, FMO4, FN1, FNBP1L, FNDC3B, FNIP2, FNTA, FOLR1, FOSL1, FOXA1, FOXC1, FOXD1, FOXD2, FOXO1, FOXP1, FOXP4, FRAS1, FRMD8, FSTL4, FTH1, FURIN, FUT3, FYN, FZD3, FZD7, G2E3, G6PD, GAB1, GAB2, GABARAPL1, GABBR1, GABBR2, GAD1, GADD45A, GADD45G, GAL3ST4, GALNT1, GALNT10, GALNT12, GALNT18, GALNT2, GALNT7, GAPDH, GARRE1, GATA6, GBP3, GBX2, GCC2, GCNT1, GDF11, GDPD1, GDPD5, GEMIN2, GFRA3, GINM1, GJA3, GJB2, GKAP1, GLI1, GLRA3, GLRX, GLS, GNA13, GNB5, GNG4, GNL3, GNRH1, GNS, GOLGA7, GOLM1, GOLPH3L, GPALPP1, GPD2, GPM6B, GPN1, GPNMB, GPR132, GPR137B, GPR155, GPR161, GPR39, GPR63, GPT2, GPX8, GRAMD1A, GRAMD1C, GRB10, GRHL1, GRHL3, GRIP1, GRM4, GSAP, GSDMA, GSDMB, GSR, GSTA4, GTF2E2, GTF3C3, GTPBP2, GUCA1B, GULP1, GXYLT2, HACD2, HAT1, HAUS1, HBEGF, HDAC2, HDAC8, HEATR5A, HEATR5B, HEBP2, HECTD1, HERPUD1, HES1, HEY1, HEY2, HGSNAT, HIF1A, HIGD1A, HIPK2, HLA-DQB1, HLA-E, HMGA1, HMGA2, HNMT, HOMER2, HOMER3, HOOK3, HOXB7, HOXB9, HOXC9, HOXD8, HPCAL1, HPN, HPSE, HPX, HR, HRH2, HS1BP3, HS3ST1, HSBP1, HSBP1L1, HSD17B11, HSD17B12, HSPG2, HSPH1, HUNK, IAH1, IBSP, ID1, ID2, ID4, IDH1, IDNK, IFNAR2, IFNGR1, IFNGR2, IFT20, IFTAP, IGBP1, IGF2BP2, IGFBP2, IGFBP3, IGFBP5, IGSF22, IKBIP, IKBKB, IKBKE, IKZF2, IL17D, IL18, IL20RA, IL4R, IL6R, IMMP1L, ING4, INHBE, INPP1, INSIG2, INTS10, INTS6, INTS9, IQCB1, IRF5, IRX4, ISG20, ISL1, ISL2, ISM1, ITGA3, ITGA5, ITGA6, ITGAV, ITGB1, ITGB1BP1, ITGB2, ITGB8, ITM2B, ITM2C, ITPA, ITPRIPL2, JADE1, JAG1, JPH3, JUNB, KAT2B, KAT6A, KBTBD11, KCNAB2, KCNC4, KCND3, KCNF1, KCNG1, KCNH2, KCNJ4, KCNK1, KCNMA1, KCNMB4, KCTD1, KCTD9, KDM3A, KDM5A, KDM5B, KHDRBS3, KIAA0513, KIAA0825, KIAA1143, KIAA1614, KIAA2012, KIDINS220, KIF13B, KIF3C, KLF11, KLF12, KLF13, KLF3, KLF4, KLHL2, KLHL20, KLHL24, KLHL28, KLHL29, KLHL36, KPNA3, KPNA5, KRCC1, KREMEN1, KRT16, KRT23, KRT80, KRT81, L3MBTL3, LACC1, LAD1, LAMA3, LAMB3, LAMC1, LAMC2, LAMTOR3, LAPTM4A, LAPTM4B, LASP1, LASP1NB, LATS2, LBR, LCOR, LDAH, LDB2, LDHB, LDLRAP1, LEF1, LEMD3, LEPROTL1, LETMD1, LFNG, LGR4, LHFPL2, LIF, LIMCH1, LIMK1, LIMS1, LIPH, LITAF, LMAN1, LMAN2, LMAN2L, LMBRD1, LMO2, LMO7, LNX1, LONP1, LONP2, LONRF1, LOX, LPAR1, LPCAT3, LPGAT1, LPIN1, LPIN2, LPP, LPXN, LRIG3, LRP1, LRP12, LRP4, LRP6, LRPAP1, LRRC23, LRRC31, LRRC41, LRRC8B, LSM1, LSM10, LSM8, LSR, LTBR, LY6E, LYPD1, LYPLA2, LYRM9, LYSMD3, LYSMD4, LZTS3, M6PR, MACROD1, MAD2L2, MAF, MAFF, MAGED1, MAN1C1, MAN2B2, MANBA, MANSC1, MAP1B, MAP1LC3B, MAP2K4, MAP3K5, MAP3K7CL, MAP4K3, MAP7D1, MAP9, MAPK4, MAPK6, MAPRE2, MAPRE3, MARCKS, MARK1, MARVELD3, MAST1, MATN3, MBIP, MBNL2, MBOAT2, MBP, MCF2L2, MCFD2, MCIDAS, MCL1, MCOLN3, MCPH1, MDFIC, MDGA2, MDK, ME1, ME2, MEAF6, MED23, MED4, MED9, MEGF8, MEIS1, MEIS3, MEMO1, METAP1D, METTL9, MEX3A, MFHAS1, MFSD6, MGST3, MIPOL1, MIS18BP1, MITD1, MKKS, MKRN2OS, MLF2, MLLT6, MLXIPL, MMADHC, MMP19, MOB1B, MOB3C, MORN2, MPPE1, MR1, MRAS, MRC2, MREG, MRPL30, MRPL33, MRPL42, MRPL47, MRPL51, MRPL9, MRPS21, MRPS23, MSANTD4, MSI1, MSI2, MSMO1, MSRB3, MSX1, MT2A, MTHFD1L, MTHFD2, MTHFD2L, MTHFR, MTMR9, MTRF1L, MXD1, MXI1, MXRA7, MYCL, MYL12A, MYO10, MYO1E, MYO5A, MYRFL, MZT2A, N4BP2, N4BP2L1, N4BP2L2, NAB1, NAB2, NACA, NANS, NAP1L1, NAP1L5, NARF, NATD1, NAV2, NCAM1, NCF2, NCK2, NCKAP1, NCKAP5L, NCMAP, NCOA1, NCR3LG1, NDRG2, NDUFA11, NDUFA5, NDUFA9, NDUFB3, NDUFV2, NECAP1, NEDD4L, NEDD9, NEIL2, NEK3, NEK6, NEK9, NELFA, NET1, NEU1, NF2, NFATC1, NFIA, NFKBIE, NFXL1, NGFR, NGLY1, NGRN, NHLRC3, NHSL1, NICOL1, NIPAL1, NIPAL2, NIPSNAP1, NKAIN4, NKX2-8, NKX3-2, NLK, NME7, NMNAT3, NOA1, NOL10, NOL4L, NPAS2, NPAS3, NPC1, NPL, NPTN, NQO1, NR1D1, NR2C1, NR2F1, NR3C2, NR4A1, NR4A2, NRBP2, NSUN7, NT5C2, NT5DC2, NTF4, NTN1, NTN4, NTS, NTSR1, NUBPL, NUDT14, NUDT18, NUDT9, NUP43, NXNL2, NXPH4, OAF, OBSL1, OCIAD1, OCIAD2, ODC1, OLA1, OLFM2, OLFML2B, OPRL1, ORMDL1, ORMDL2, OSBPL1A, OSBPL2, OSBPL6, OSBPL7, OSBPL8, OSGIN1, OSTC, OXR1, OXTR, P3H1, P4HA2, PABPC1, PACSIN2, PAFAH1B2, PAFAH2, PALD1, PANX1, PANX3, PAPSS1, PAPSS2, PAQR8, PARM1, PARP11, PARVA, PAX9, PBXIP1, PCBP4, PCDH1, PCDHB10, PCDHB11, PCDHB12, PCDHB13, PCDHB2, PCDHB3, PCGF3, PCMTD1, PCMTD2, PCSK6, PCSK7, PDE4D, PDE5A, PDE9A, PDGFC, PDIA5, PDIA6, PDK1, PDLIM1, PDLIM5, PDS5A, PDXK, PDZD11, PEG10, PELI1, PEX13, PEX5, PFDN4, PFKFB2, PFKL, PFN2, PGAM2, PGAP3, PGM2, PGM2L1, PGM3, PGPEP1, PGRMC2, PHB2, PHC1, PHC2, PHGDH, PHLDA1, PHLDA2, PI4K2A, PI4K2B, PID1, PIGF, PIGG, PIGL, PIK3R1, PIM1, PIN4, PITPNA, PITPNM3, PKDCC, PKM, PKP2, PLA2G12A, PLCB4, PLCD1, PLD1, PLEK2, PLEKHA2, PLEKHA5, PLEKHA7, PLEKHG1, PLEKHG6, PLEKHH2, PLEKHO1, PLEKHO2, PLEKHS1, PLK3, PLOD2, PLRG1, PLXNB1, PLXNC1, PLXND1, PMAIP1, PMP22, PNISR, PNKD, PNN, PNP, POFUT2, POLB, POLR3D, POLR3G, POMK, PON2, PON3, PPARD, PPARG, PPARGC1A, PPCS, PPIL3, PPM1K, PPM1L, PPP1CB, PPP1R14B, PPP1R14C, PPP1R3B, PPP1R9A, PPP2CB, PPP2R2A, PPP2R3C, PPP2R5B, PPP4R4, PRDM5, PRDM6, PRDX6, PRELID2, PRICKLE1, PRICKLE2, PRKAA1, PRKAA2, PRKACB, PRKAR1A, PRKAR2A, PRKCE, PRKCH, PRKD1, PRKD3, PRMT2, PRNP, PRPF39, PRR11, PRR15, PRR5L, PRRG4, PRSS12, PRSS16, PRTFDC1, PRUNE2, PSD3, PSMA1, PSMA6, PSMB4, PSMD14, PSMD6, PSME4, PSMG4, PSORS1C1, PSPH, PTAFR, PTCH1, PTGER4, PTGFRN, PTGR1, PTK7, PTMS, PTPN12, PTPN2, PTPN21, PTPRB, PTPRE, PTPRG, PTRHD1, PTTG1IP, PWP2, PXDN, PXMP2, PXN, PYGB, PYGL, PYGO1, PYROXD1, PYURF, QPCT, QSOX1, R3HCC1, RAB10, RAB11FIP1, RAB11FIP5, RAB19, RAB27B, RAB29, RAB31, RAB32, RAB36, RAB40B, RAB5A, RAB6B, RAI14, RAP1GDS1, RAPGEF2, RAPGEF3, RAPGEF5, RAPGEFL1, RASD1, RASGEF1B, RASL10B, RASL11A, RASSF3, RASSF5, RBFOX2, RBM47, RBM7, RBMS1, RBMS2, RBPMS2, RCAN1, RCBTB1, RCBTB2, RCN2, RDH10, RELT, REXO2, RFTN1, RGCC, RGL1, RGL4, RGS10, RGS17, RGS6, RGS9, RHEBL1, RHOQ, RHOU, RILP, RIMKLB, RIMS2, RIPK4, RMDN2, RNASEH1, RNASEH2B, RND1, RND3, RNF114, RNF122, RNF125, RNF130, RNF144A, RNF145, RNF170, RNF180, RNF187, RNF19A, RNFT1, ROCK2, RORA, RPF2, RPL15, RPL23, RPL24, RPL3, RPL30, RPL31, RPL34, RPL39L, RPL7, RPL9, RPS12, RPS3A, RPS6KB1, RPS7, RPSA, RRAGD, RRAS2, RRBP1, RRM2, RSL24D1, RTKN2, RTN4RL2, RUFY3, RUNX1, RWDD2A, RXRB, RYK, S100A10, S100A2, S100A9, S100P, SACK1A, SACK1G, SALL2, SAMD4A, SARAF, SARNP, SAT2, SATB1, SATB2, SAXO4, SBF2, SCAMP5, SCARA3, SCARF2, SCD5, SCFD1, SCFD2, SCGB2A1, SCN1B, SCNN1A, SCOC, SDC1, SDC3, SDCCAG8, SDE2, SDK2, SDR16C5, SDSL, SEC11C, SEC14L1, SEC14L2, SEC23A, SEC61B, SEC61G, SEL1L3, SELENBP1, SELL, SEMA3E, SEMA4A, SEMA4B, SEMA5A, SEMA6C, SEMA7A, SERGEF, SERINC1, SERINC2, SERINC3, SERPINA6, SERPINB1, SERPINB8, SESN3, SESTD1, SF3B6, SFT2D3, SGCE, SGMS2, SGSH, SH2D4A, SH3BGRL2, SH3BP4, SH3GL3, SH3GLB1, SH3PXD2A, SH3RF1, SH3RF2, SH3YL1, SHANK2, SHISA4, SHISA9, SHMT2, SIK1, SIX2, SLAIN2, SLC12A5, SLC12A8, SLC17A5, SLC18B1, SLC1A1, SLC22A15, SLC22A23, SLC23A2, SLC23A3, SLC25A12, SLC25A18, SLC25A21, SLC25A24, SLC25A37, SLC25A46, SLC26A11, SLC27A2, SLC2A12, SLC2A13, SLC30A1, SLC30A3, SLC30A7, SLC30A9, SLC35C1, SLC35D1, SLC35D2, SLC35F2, SLC35H1, SLC37A1, SLC37A3, SLC39A14, SLC39A7, SLC41A1, SLC41A2, SLC41A3, SLC43A1, SLC44A3, SLC44A4, SLC45A3, SLC47A1, SLC4A11, SLC4A3, SLC4A7, SLC5A12, SLC6A6, SLC6A8, SLC75A1, SLC7A11, SLC8A1, SLC8B1, SLC9A5, SLCO2A1, SLFN5, SLITRK5, SLX4IP, SLX9, SMAD3, SMAD4, SMAD6, SMAD9, SMAGP, SMARCA5, SMARCAD1, SMARCD2, SMARCD3, SMCO4, SMIM10L1, SMIM14, SMIM17, SMIM19, SMIM20, SMIM22, SMPD1, SMPDL3B, SMURF2, SMYD3, SNAI2, SNAP23, SNCB, SNED1, SNRPE, SNTN, SNX17, SNX27, SNX3, SNX4, SNX6, SOAT1, SOBP, SOCS2, SOCS5, SORBS3, SORCS2, SORL1, SOWAHC, SOX4, SOX6, SOX9, SPACDR, SPAG1, SPAST, SPATA13, SPATA2L, SPATA6, SPIRE1, SPIRE2, SPRED1, SPRY1, SPRY2, SPRY4, SPTB, SPTBN1, SPTBN2, SPTSSA, SRBD1, SRD5A1, SRP54, SRP9, SSH2, SSR2, SSTR2, SSTR5, ST13, ST14, ST3GAL1, ST3GAL2, ST3GAL5, ST3GAL6, ST6GAL1, ST8SIA6, STARD3, STAU1, STEAP3, STK11IP, STK17B, STK38L, STK40, STRAP, STRN, STRN3, STT3B, STX3, STX5, STXBP5, STXBP6, STYK1, SUB1, SUCLA2, SUGT1, SULF2, SUMF2, SUN2, SUPT4H1, SUPT7L, SUSD6, SWAP70, SYNE1, SYNRG, SYT10, SYT16, SYT3, SYT7, SYTL1, TAB2, TACR1, TANC1, TAPT1, TATDN1, TBC1D1, TBC1D16, TBC1D19, TBC1D2, TBC1D2B, TBC1D30, TBK1, TBKBP1, TBPL1, TBX1, TBX3, TBXAS1, TCF25, TCP11L2, TEC, TEP1, TES, TEX9, TFEB, TFF3, TFG, TGDS, TGFA, TGFBI, TGFBR2, TGOLN2, THAP2, THOC7, THUMPD2, TIFA, TIGD4, TIMM8B, TIPRL, TLCD2, TLE2, TLE6, TM2D1, TM2D2, TMBIM4, TMBIM6, TMCC2, TMCC3, TMCO1, TMEM123, TMEM135, TMEM144, TMEM150A, TMEM154, TMEM156, TMEM161B, TMEM165, TMEM170B, TMEM178B, TMEM18, TMEM184B, TMEM230, TMEM33, TMEM38A, TMEM39A, TMEM40, TMEM42, TMEM45B, TMEM53, TMEM54, TMEM63A, TMEM63C, TMEM86A, TMEM8B, TMEM9, TMOD2, TMSB10, TMSB15A, TMSB15B, TMT1B, TMTC2, TMX4, TNFAIP1, TNFAIP8, TNFRSF10A, TNFRSF10B, TNFRSF1A, TNFSF9, TNIK, TNNT2, TNS2, TNS3, TNXB, TOM1, TOM1L2, TOMM20, TOMM34, TP53INP1, TP53INP2, TPD52L2, TPI1, TPK1, TPM2, TPMT, TPRA1, TPRKB, TPT1, TRAF3, TRAF4, TRAM1L1, TRAPPC12, TRAPPC6B, TRIB1, TRIB2, TRIM2, TRIM27, TRIM33, TRIM5, TRMT61B, TSC22D1, TSLIG1, TSPAN12, TSPAN13, TSPAN3, TSPAN5, TSPAN9, TSSK3, TTC13, TTC14, TTC32, TTC33, TTC39B, TTC39C, TTC6, TTYH3, TUBA4A, TUBB2A, TUBB4A, TUBE1, TUSC3, TVP23B, TWF2, TXNDC9, TXNRD1, TYRP1, UACA, UBALD2, UBE2E2, UBE2K, UBTD1, UBXN1, UBXN8, UCHL3, UFL1, UGDH, UGP2, UGT2B15, ULBP1, ULBP2, ULBP3, UNC50, UNC5A, UNC5B, UPK1A, UPP1, UQCRB, UQCRH, UQCRHL, USB1, USP43, USP46, USP5, UST, UTRN, UXS1, VAMP4, VASH1, VASH2, VASN, VAV3, VDR, VEGFA, VEGFC, VEZF1, VEZT, VILL, VIM, VMP1, VOPP1, VPREB3, VPS36, VPS37B, VPS37D, VPS45, VPS54, VSIG10L, VWA5A, WASF3, WDR1, WDR26, WDR43, WDR48, WLS, WNK2, WNT3, WNT4, WRN, WSB2, WTIP, WWTR1, XKR6, XPNPEP1, XPOT, XRN1, YBX3, YEATS2, YES1, YIPF3, YIPF4, YPEL2, YPEL5, YTHDF1, YWHAQ, ZBED11, ZBED6, ZBED8L, ZBTB17, ZC2HC1C, ZC3H11A, ZC3H12A, ZC3H12C, ZC4H2, ZCWPW2, ZDHHC13, ZDHHC20, ZDHHC23, ZFAND1, ZFP2, ZFP36L1, ZFP36L2, ZFTA, ZIC2, ZIC5, ZMAT3, ZMYM2, ZNF112, ZNF134, ZNF136, ZNF140, ZNF155, ZNF189, ZNF197, ZNF219, ZNF221, ZNF222, ZNF223, ZNF225, ZNF226, ZNF227, ZNF230, ZNF234, ZNF235, ZNF24, ZNF251, ZNF26, ZNF266, ZNF274, ZNF275, ZNF28, ZNF281, ZNF283, ZNF284, ZNF285, ZNF286A, ZNF302, ZNF304, ZNF319, ZNF320, ZNF329, ZNF345, ZNF354C, ZNF385A, ZNF395, ZNF404, ZNF417, ZNF423, ZNF45, ZNF461, ZNF462, ZNF468, ZNF506, ZNF512, ZNF516, ZNF528, ZNF529, ZNF530, ZNF540, ZNF543, ZNF547, ZNF548, ZNF552, ZNF561, ZNF567, ZNF568, ZNF585A, ZNF585B, ZNF586, ZNF597, ZNF605, ZNF610, ZNF613, ZNF615, ZNF678, ZNF680, ZNF684, ZNF726, ZNF730, ZNF732, ZNF740, ZNF763, ZNF790, ZNF813, ZNF821, ZNF827, ZNF829, ZNF84, ZNF85, ZNF850, ZNF888, ZNF91, ZNF93, ZNFX1, ZNHIT6, ZRANB2, ZSCAN16, ZSCAN18, ZSCAN30, ZSWIM6, ZYX
Column: 13073_2020_769_MOESM8_ESM.xlsx-Gene_Symbol-Additional_file_8_Up-regulated_DEGs_with_Gained_PDLs
Caption: (Fig. 4b). Interestingly, we found 16,654 gained PDLs (22% of MCF7-TamR unique SIFs) and 3**8**  Additional file 8. Up-regulated DEGs with Gained promoter-distal loops in MCF7-TamR cells

Paper: PMC7425017
